Paper: PMC3771914
Source: Rummagene, which extracts columns of genes from supplementary tables. Genes are given as human symbols even where the study used another organism, and not in the table's order.

Column: pone.0074396.nxml--Unnamed_0
Caption: Spatial distribution of mitochondrial Cytochrome Oxidase 1 (CO1) haplotypes (C1-C6, see also **Tables 2**)  Nucleotide differences for mitochondrial markers CO1 and ATP6CO1 (n=126)C1C2C3C4C5C6
Genes (5): C6 C2 C3 C5 C4A
